Paper: PMC13588705
Gene lists read by software from the paper's tables and supplementary files (Rummagene). Names were converted to human gene symbols, whatever the organism studied; row order is not kept.

Column: v1.xml-Table_1-Protein_name
Genes (10): AKAP3, CABYR, FSIP2, HK1, LDHC, OAZ3, PDHA2, SPATA32, TEX29, TMEM232

Column: v1.xml-Table_2-Protein_name
Genes (21): ACTL7A, AKAP1, AKAP3, CCDC136, CFAP91, DNAH3, FSCB, HNRNPK, IZUMO1, NKAPL, ODAD4, ODF2, PRKAR2A, ROPN1, SLC26A8, SPACA1, SPAG8, SPESP1, SPMIP10, TEKTL1, TSSK1B
